Gene lists read by software from the paper's tables and supplementary files (Rummagene). Names were converted to human gene symbols, whatever the organism studied; row order is not kept.

Genes (7): MT-ATP6, MT-ND5, MT-ND2, MT-ND3, MT-CYB, MT-ND4, MT-ND1
Column: 1471-2164-12-179-S3.DOCX-0-Additional_File_3_Table_S3_List_of_identified_and_validated_SNPs_mtDNA_region_number_of_individuals_and_sequence_depth; 1471-2164-12-179.nxml--Region
Caption: the SNP analysis and the accepted SNPs for each region are shown in Figure **3**  Additional file 3Table S3: mtDNA SNPs validated in this study. The file shows the validated SNPs, their location according to S. salar mitochondrial DNA reference sequence (NC_001960.1); the number of individuals supporting the SNP; and the sequence coverage per individual  Click here for file

Paper: PMC3079667
